Gene lists read by software from the paper's tables and supplementary files (Rummagene). Names were converted to human gene symbols, whatever the organism studied; row order is not kept.

Genes (104): KMT2D, BATF3, CLCN5, TBC1D4, CKAP5, TBL1X, WDR6, LMF1, MAP3K6, QSOX1, EHD3, RRAGC, SLC25A40, NDUFB7, RBM15, TGFBR2, KAT6A, IFNGR2, IQGAP1, USP3, SWI5, ARID5B, IRF2BP1, ACO2, SEC31B, POU2AF1, INPP5D, MAPDA, CCDC7, LRP1, SUPT20H, ZNF761, ATP6AP2, H2AC13, TASL, SNX19, ZNF678, ARHGAP18, BRWD1, ARID1B, PABIR2, PATL1, C12orf42, CTRL, DRG1, CTSS, H1-2, ATP6V1B2, KIF20B, QPCT, BRCA2, NPHP3, H1-4, TAFA1, COQ9, MBP, CCL3L3, LRSAM1, FAM120A, PSMD4, HECTD4, GNA13, H3C13, MTFR1L, GADD45GIP1, PIAS2, DTX1, DGKE, XYLB, SLAMF7, PROZ, CD24, ZSWIM8, SMARCA2, DGKD, EP300, CTPS1, MRPS10, INTS8, MACF1, RRP12, GPKOW, PIM1, SP100, BCL7A, TXNL1, BCL2, MFHAS1, GCNT2, FYB1, URB1, MGST3, VPS28, BMP8A, RAN, RHOA, CEP83, PLEKHA2, HSP90AB1, BTG1, PLAGL1, RPS19BP1, ZBTB17, ATP6V0C
Column: 13059_2024_3417_MOESM3_ESM.xlsx-K4B-Gene

Genes (160): SWI5, YY1AP1, PIM1, NAA40, CXCR4, CARMIL1, SYNE2, INPP5D, SF3A2, BRCA2, ARHGAP18, RFX1, CD81, CCDC179, TRMT44, PABIR2, ZNF675, CR2, ZNF678, PIGV, P2RY10, PLEKHA2, CCNL2, BTG1, H3C10, H3C13, HOOK2, QSOX1, ATP6V1B2, MAP3K6, RBM15, EIF4H, CLSPN, GTF2H4, CTRL, H1-2, MCM7, B2M, TCF4, MACF1, CTPS1, NIF3L1, ARHGEF12, LRRC1, ACKR4, ATN1, PTPRA, BRWD1, ETS1, WDR6, ATP6V0C, ZNF672, LRRC40, TMSB4X, NDUFB7, RRP12, ZBTB17, LRSAM1, GSTZ1, H3C11, SUPT20H, GAPDH, ZNF761, AKT1S1, GBF1, GBA2, RCSD1, GOLGA6L4, C2, INTS4, RRAGC, SELENOI, CEP192, BCL2, SEC31B, HDLBP, ARID5B, ACO2, CKAP5, YLPM1, GAB3, ZNF394, NF1, CLCN5, BCR, KMT2D, FGF11, UCHL1, CDK11A, TNFRSF14, H2AC20, DGKE, GNL3, CHKB, SMU1, SYT16, ZNF83, AACS, TRIP12, KMT2C, PTHLH, RGMB, SLAMF7, MRPL42, MBP, ZNF684, EHD3, ABCF1, ANKRD44, KAT6A, LST1, RERE, PANX1, RCN1, PSMB9, TGFBR2, ASH1L, CLK2, MTMR9, NFKB1, ZSWIM8, PIP5K1A, CHD8, NEK7, BATF3, GCNT2, EML6, ANKHD1, GTPBP1, OTULINL, DMWD, PIAS2, EP300, TXNL1, BLOC1S6, NCOA2, PTPRC, CDK9, STRN3, H1-4, DTX1, DHRS11, FAM194C, HNRNPUL2, NPHP3, ZNF441, POU2AF1, COL9A3, IQGAP1, COQ3, XYLB, EXOC7, MORF4L1, ARMC8, HSP90AB1, MGST3, C2orf76, PHRF1, FOXO1, ATAD2
Column: 13059_2024_3417_MOESM3_ESM.xlsx-K5B-Gene

Genes (61): FMR1, ARID1A, NUP205, ODR4, ANKLE2, ALG3, CA2, EHMT1, PIM1, NDUFAF7, RMND1, FRG1, PPP1R12A, SDHA, ID2, CD79B, PPP2R5E, AXDND1, SFI1, PSPH, RAD23B, H4C1, PGAM5, NCBP3, UNC45A, DTX1, SOS2, TNFRSF14, SUGP1, H1-4, PRDM15, TSHZ2, SFT2D1, RNF10, CREBBP, KIF21A, UBE2A, SLC20A1, CHFR, EPHX1, ULK1, MYL6, HSP90B1, MTR, HMGCL, POLH, RAB21, DBNDD2, MFHAS1, FAM124B, C1orf174, CLIP1, KLRF1, NDUFB8, TAS2R19, ARID4B, KMT2D, STIP1, FCHSD2, BCL2, VIRMA
Column: 13059_2024_3417_MOESM3_ESM.xlsx-K6B-Gene

Genes (67): SLC6A16, H1-4, SEMA7A, POU2F2, GMIP, DNAJC11, MYD88, EEF1A1, ANKRD12, CNN2, PLEKHA4, ZNF544, RALGAPA2, KMT2D, KAT6A, IDUA, DPYSL2, AFF2, APC, TGFBR1, SELENOK, MAP9, BRD8, TGOLN2, ZNF117, ETS1, CLCN7, KLF13, BCL2, VMA21, CA5A, H1-2, ZNF564, EIF2A, METTL2B, ZNF681, ALDH16A1, EIF2B2, HSBP1L1, MRPS5, ZNF791, CLSTN3, EP300, ST13, CARD11, SNX5, RRBP1, BICRA, GDAP1, SNED1, KMT5B, BDP1, TSPAN33, CEP43, CREBBP, PUM3, H3C13, DYRK1A, IL17RA, ASH1L, BCL2L13, RIGI, TLE3, CELSR2, EPB41L2, HMGN1, DMXL1
Column: 13059_2024_3417_MOESM3_ESM.xlsx-K7B-Gene

Genes (34): ZNF3, DNAJC11, ZNF420, MYO1E, HLA-C, HLA-DQA2, ZNF783, ANKRD12, PRKCE, GMIP, PSPH, TSHZ2, FAM3C, ZNF493, MFHAS1, RLIM, HLA-A, EZH2, CCDC97, TNFRSF14, UBE2A, AFF2, CLSTN3, FNBP1, EIF4A3, BCL2, GLG1, DNMT1, FCHSD2, ZNF665, PTPN23, PLCG2, VMA21, ZNF17
Column: 13059_2024_3417_MOESM4_ESM.xlsx-targetd_reseq_primers_libraries-Unnamed_2

Paper: PMC11536712
